Source: Rummagene, which extracts columns of genes from supplementary tables. Genes are given as human symbols even where the study used another organism, and not in the table's order.

Genes (458): NACA, ARNT, CRLF2, MAML2, RET, KIT, CNTRL, CDC7, HIP1, APOBEC3B, DCAF12L2, NCOR2, ABI1, SPECC1, CR1, TLX1, PTPN1, KCNJ5, BCL9, ALB, DDR2, PICALM, GATA2, ERC1, IL6, YOD1, TENT5C, SMAD2, P2RY8, HLF, HRAS, ABL1, OXR1, KDR, CD27, MUC4, PRRX1, EBF1, BCR, SRC, PREX2, ZCCHC8, SP8, ALDH2, ERCC2, SP1, BCL9L, TFRC, RUNX1, IDH1, FAT3, HOXA11, H3-3A, ELL, FOXO1, MSH6, MEN1, CNOT3, LMO2, CYSLTR2, CER1, FOXO4, ZNF2, MLLT1, CCNB1, ETNK1, USP8, ASPSCR1, CARS1, BRD3, CDH11, IKZF1, FGFR1, ARHGAP26, HOXD13, ERCC4, BCL7A, ANK1, FAH, PPP6C, KDM5C, AK3, PDGFB, TCP1, ZMYM3, WNK2, AXIN1, SSX1, NPM1, PRPF40B, CCND2, RCC2, FANCA, PRKCB, MECOM, SS18L1, CIITA, C6, NTRK3, RNF213, POU5F1, BMPR1A, DCD, F7, MUTYH, CSMD3, PTPRK, DUX4, XPA, EPAS1, RHO, FLT3, BCOR, SDC4, LAT, ARHGEF12, RPN1, ID2, RD3, NFE2L2, AK1, FCGR2B, FOXR1, HLA-A, NIN, ZNF331, EXT2, ETV5, SS18, EIF3E, FCRL4, MSN, NRG1, KDM5A, SFRP4, MDM2, ID1, STIL, BCL3, TAL1, TRIM2, KLK2, IL2, SP6, MGA, HSP90AA1, MED1, CD28, TERT, KMT2D, KDM6A, RGPD3, TCL1A, CTNNA2, KIF5B, DNMT3A, ARID1B, HEY1, PER1, FAM47C, DCAF12, COL2A1, WT1, GAS7, TNFRSF14, SI, SMARCE1, ZNF479, CDK6, DDX1, PTPN6, OLIG2, POLD1, MN1, ESR1, TAF15, HOXA13, CASP8, ZBTB16, CALR, IL21R, TRAF7, NDRG1, ROBO2, NOTCH1, EIF4A2, LSM14A, PPP2R1A, MAP2K2, NUTM2A, SOCS1, FBL, TEC, ZBTB1, NUTM1, GRIN2A, CLTCL1, LRIG3, SDHC, BRCA1, MUC1, CD74, PTPRT, ZNRF3, DDX6, CEBPA, C3, MAP3K1, TBXT, TH, MNX1, TFEB, ATR, BRAF, HOXA1, CEP43, BCL6, ALK, IL7R, ETV1, TMPRSS2, HOXD11, RAC1, KLF6, S100A7, LARP4, NCKIPSD, MAP2K4, GRM3, PAX7, CREB3L2, DRG1, CIC, RDM1, BUB1, PAX8, MB, F5, IK, FLI1, SF3B1, FSTL3, ACVR1, SEPTIN6, SGK1, COL1A1, RIN2, NCOA4, MAF, TAF1, TP63, SMAD4, MLLT3, NCOR1, IL7, PDGFRB, SLC34A2, RPL10, MUC16, PAFAH1B2, NR4A3, ZNF429, TRRAP, RMI2, ARC, GATA3, MAPK1, PDE4D, KMT2A, JAK3, CDH1, H3C2, PRF1, DDX10, TRIM27, ELN, ARHGEF1, AK2, DDX3X, CHST11, CDK1, USP6, TG, TF, PTPRB, PHOX2B, FUS, AKT1, CHEK2, RAD21, CLP1, TAL2, ERG, SMAD3, CARD11, FBLN2, RGS7, MYH11, ATM, CRTC3, DAXX, PCM1, PLCG1, BTK, DCC, NKX2-1, MLLT6, FHIT, SUZ12, EZR, CDKN1A, TRIP11, PRDM16, PBRM1, CDKN2A, ATIC, CSF1, SUFU, DNM2, NBN, AFDN, WWTR1, RALGDS, RHOH, KTN1, ASXL2, NOTCH2, TNF, LCP1, KAT6B, LZTR1, PRCC, CYP2C8, MYCN, MT2A, SIRPA, MITF, CLTC, KNL1, PC, MYC, DROSHA, RBM15, H3-3B, F2, PRDM1, ZNF19, NFATC2, PTK6, CDX2, VTI1A, GOLGA5, NF2, CCND1, DEK, ATP1A1, MPL, LRP1, TPM4, CREBBP, STK11, B2M, RAN, CD209, MYO5A, SLC45A3, FGFR2, XPO1, CBFA2T3, EGFR, MAX, RABEP1, NTRK1, CRTC1, WWP2, GNA11, MYCL, PPARG, FAM135B, DCT, ZNF384, ZNF3, ROS1, POT1, FLT4, STRN, DDX5, CHST1, PMS2, VAV1, LARP4B, PRPF4, CNBD1, CAMTA1, HERPUD1, FAT1, TPM3, TNN, IL21, CLIP1, PDCD1LG2, CUX1, CDC73, ACSL6, TCF7, FANCD2, FAT4, CSF3R, FOXA1, ELF3, CSF3, LASP1, MYB, SEPTIN5, CUL3, A1CF, RB1, DNAJB1, MTCP1, LIFR, SYK, AFF3, PPFIBP1, MB21D2, GATA1, TET2, ZEB1, NFIB, ZNF521, PIK3CB, GMPS, HSP90AB1, RECQL4, RLF, ITK, FLCN, PABPC1, KRAS, LMO1, SND1, AXIN2, FANCE, MYH1, BCL11A, BCL2, PBX1, ISX, STAG2, POLQ, FEV, MDM4, CA4, GC, MLF1, CCR4, KIAA1549, CCR7, NUP98
Column: 41525_2021_229_MOESM2_ESM.xlsx-Supplementary_Data_1p-Unnamed_15
Caption: Table **1**  Supplementary Data 1

Genes (681): FBXO11, PTCH1, BCL11A, STRN, SUZ12, KIF5B, MN1, ERG, ETV6, SOCS1, TEC, HEY1, FST, FBLN2, MAP2K2, CAMTA1, COA1, PMS2, ELN, STIL, TRIM27, FANCA, COL2A1, RSF1, EN1, EPAS1, PRPF40B, TET2, ZBTB16, CSF1R, ARHGEF12, MAP3K1, SPOP, F7, MLLT3, MUC16, FAM135B, FAH, JAK1, MB, BRCA2, NTHL1, PDGFB, MYCL, MYD88, NUTM1, GAS7, CCDC6, SH2B3, RUNX1, MTA1, NCOA2, ID3, MYH1, H3-3A, IKBKB, IRS4, LMO2, ECT2L, NUTM2B, TAL1, TSC2, AKAP9, ANK1, F12, NAB2, IL6ST, CA1, F3, CCND1, KL, KMT2D, C7, CER1, F2, RANBP2, SLC45A3, LASP1, AMT, MITF, ZNF331, SUFU, KIT, SPECC1, WWP2, SRGAP3, ATP2B3, ACVR2A, KTN1, IL7R, MTOR, APOBEC3B, CD27, DCAF12L2, STAT6, CHD4, CSF1, DDX5, POLG, CNBD1, PDE4DIP, CTCF, CARD11, BCL11B, AFF3, CD79B, KLK2, ABL2, TAF1, TSC1, GPHN, TENT5C, CCNB1IP1, CD74, PLAG1, ZEB1, TBXT, MSH6, FANCG, BRD4, TP63, FLT3, SIRPA, RP1, MAP2K1, NUTM2A, NSD3, SDHA, OTC, PCM1, F5, ARC, AXIN2, SEPTIN9, CYP2C8, PIK3R1, CDKN1A, ETV4, FOXO4, PDGFRB, AFDN, CDH11, FOXR1, EZH2, GK, POLQ, CSMD3, NFE2, PICALM, CANT1, MTCP1, NSD2, RALGDS, PRF1, FANCE, WNK2, GOPC, NUP214, FAT4, NOTCH2, MYC, MAL, KDR, KIAA1549, FGFR4, TNFAIP3, ASXL2, LPP, RGS7, PAX8, TRIP11, PWWP2A, TLX1, KLF4, GATA2, DCTN1, PRKAR1A, CEP89, CLTC, GRIN2A, CR1, CHST1, PREX2, MDM4, GNAQ, PTPRB, MUC1, BCL7A, NT5C2, CIITA, SETBP1, HNF1A, POU5F1, POLE, IL21R, HOOK3, CTNND1, EBP, P2RY8, CRTC3, ZBTB1, RABEP1, SP8, TRIM33, USP8, SMC1A, BCL2, NFATC2, CTNNA2, PRCC, ATIC, ERCC4, NKX2-1, SOX2, PALB2, CNTRL, RAF1, PF4, NDRG1, KMT2A, BCL9L, CDKN2C, RIN2, RUNX1T1, TCF3, GPC3, NUP98, FES, TOP1, NFIB, FCRL4, CDK6, JUN, SBDS, CLP1, FUS, EPHA3, MAP3K13, TH, UTY, ITGAV, BLM, PARG, ATF1, BMPR1A, MYH11, BUB1, ARID1B, ELF3, ARHGEF1, PMS1, GNA11, VAV1, COL3A1, PSD, SRSF3, BIRC3, KCNJ5, FOXL2, EGF, AMER1, ROS1, FBL, REL, BCL9, EIF4A2, C2, PBX1, CLTCL1, NT5C, ECT2, OXR1, DRG1, ZMYM3, IL2, PTK6, FAT1, CCR7, FANCC, DNAJB1, RCC2, PHOX2B, LARP4B, SLC34A2, NSD1, BRD3, NCOR1, HNRNPA2B1, ETV1, BRAF, GMPS, TBL1X, ASXL1, CDK12, SS18L1, NRG1, CBFA2T3, TRIM24, AXIN1, MAML2, HIC2, CTNNB1, NONO, ARHGAP5, THRAP3, RLF, ALK, RET, PDE4D, TET1, BCL2L12, TRIM2, SH3GL1, ATP1A1, MLLT6, TP53, WRN, KAT6B, PRDM1, ZCCHC8, LCP1, MSH2, TRAF7, SP6, SI, HIP1, ASPSCR1, DCC, KAT6A, FOXO3, RBM10, DDB2, A1CF, CYLD, KDM5A, CHEK2, BARD1, ERCC2, JAK2, RNF213, ZNF521, ZNRF3, ARID2, DDR2, BCORL1, CNOT3, LARP4, ERBB3, EXT2, EXT1, MYCN, CBL, TNK1, LIFR, ABI1, PPP2R1A, FIBP, MEN1, BCR, SETD2, SGK1, IL21, GATA3, WAS, CHD7, STK11, LAT, MRTFA, SMAD2, TFEB, MET, ACKR3, AR, LHFPL6, APOB, RPN1, GNAS, FGFR3, CD274, MLLT10, TRRAP, BRIP1, PML, PAX5, LRP1, SYK, BAP1, XPC, AFF4, TNN, CYSLTR2, CP, MYO5A, FANCD2, SND1, CLIP1, LMO1, ATRX, BRCA1, CSF3, TNC, UBP1, PDCD1, ATR, IST1, FIP1L1, IK, HOXA13, MAP2, FAT3, RBM15, QKI, TMPRSS2, FLCN, MNX1, TCL1A, HSP90AB1, MLH1, GLI1, NBEA, PBRM1, BCLAF1, ARID1A, CCR4, PTPRK, ARAF, NF1, POLD1, ERBB4, CHST11, HSP90AA1, MMUT, ZRSR2, IKZF1, PTPN13, WDCP, TF, ACSL6, MECOM, ABL1, FAM131B, CREB1, MUTYH, NCOA4, CRTC1, RHO, AKT2, KEAP1, TFRC, WWTR1, NCKIPSD, FLI1, ZFHX3, PLCG1, TLX3, PIM1, TCF7L2, ERBB2, GOLGA5, AKT1, TFE3, H3C2, WIF1, NFKBIE, RGPD3, NFKB2, FGFR2, COL1A1, CTNND2, BMP5, C3, RHOH, PABPC1, MLLT1, C5, HOXA11, FLT4, TFPT, MYOD1, CBLB, DDX1, PTPN11, SS18, RSPO2, CBLC, PRDM16, ACSL3, NIN, KNL1, DDX6, TNFRSF14, SALL4, NOTCH1, EBF1, CDH1, MED12, CSF3R, ID1, CIC, CBFB, ARNT, FAS, FKBP9, CD7, DNM2, AKT3, SMAD3, EZR, AK2, SRC, ELF4, SFPQ, KMT2C, DEK, DDX10, SF3B1, BCL6, EML4, ZNF19, GRM3, SMAD4, NRAS, PIK3CA, TCF12, HOXD13, STAT5B, SMARCB1, MSN, PPFIBP1, THRA, TBP, DAXX, MED1, STAG2, CHD2, PAX3, ELL, LCK, FGFR1, MYH9, AIP, MGA, NCOA1, ATM, JAK3, EPHA7, ACVR1, CRLF2, TRIM3, LZTR1, GATA1, NR4A3, ETV5, FCGR2B, EWSR1, ITK, SPEN, ELK4, DROSHA, MALT1, LRP1B, MSI2, CASP8, HR, ERCC5, CDC73, POU2AF1, RECQL4, CA2, PRRX1, MPL, TK1, FLNA, NTRK1, HOXA1, ZNF479, PRKACA, PTPRT, HLA-A, STAG1, ALB, EGFR, TG, EP300, SHTN1, RSPO3, FNBP1, PIK3CB, TERT, RECQL, PAX7, LEF1, SKI, RB1, DNMT3A, ALDH2, NUMA1, PC, AFF1, NTRK3, BUB1B, GC, SMO, CREB3L2, FUBP1, TAF15, PTPN6, CACNA1D, DGCR8, CDH10, PRKCB, STAT3, XPO1, CDKN2A, TAT, KDM6A, PDGFRA, KDM5C, FOXA1, SP1, UBR5, TPR, TSHR, PPM1D, RARA, IRF4, ESR1, ARHGAP26, SEPTIN6, PPARG, LRIG3, FHIT, NCOR2, BCL3, ZNF384, MUC4, CDH17, BTK, USP6, SMARCA4, ERCC3, ROBO2, MYB, ERC1, BIRC6, HIF1A, TBX3, SF1, PTPRC, WT1, CREBBP, RAP1GDS1, FAM47C, TNFRSF17, CDK4, EPS15, IDH1, C6, APC, PER1, SFRP4, DICER1, RAD51B, CNTNAP2, PRPF4, TGFBR2, FOXP1, ZNF429, RNF43, CUX1, CD2, DCAF12, NBN, KAT7, CARS1, CCND2, OLIG2, FBXW7, BCOR, LMNA, PRDM2
Column: 41525_2021_229_MOESM2_ESM.xlsx-Supplementary_Data_1p-Unnamed_18
Caption: Table **1**  Supplementary Data 1

Genes (817): HR, SH3GL1, PARG, MYB, CDKN1A, WAS, CP, PRPF4, ELN, PHOX2B, DCT, CA4, TLX1, MSI2, BCR, SRSF2, CCDC6, DCAF12L2, SF3B1, GAS7, BCL2L1, DNM2, KDSR, BARD1, SPOP, ZNF479, CNTRL, MAP3K13, JUN, PSIP1, CLTC, TLX3, AKT2, CCND1, SKI, FOXL2, ACVR2A, CBFB, MB, FUS, HRAS, GNAQ, ZNF331, LHFPL6, STIL, RAD51, HLF, CANT1, NFE2L2, CREBBP, WWTR1, CEP43, FANCF, STAT5B, TFG, SSX1, PWWP2A, PHF6, TAF15, OMD, KDR, RD3, IL2, RCE1, C6, PRDM16, BUB1, ELK4, MUC4, ASXL1, GRIN2A, JAK2, PDGFRA, ATR, EPAS1, SDHAF2, IL21, CCNC, BIRC6, ID2, ARHGEF1, GNAS, TRIM33, TAL1, IL6, CIC, CCR7, ITK, IDH1, SMAD4, SLC34A2, ERCC2, NFKB2, WT1, UBR5, PREX2, TCP1, NONO, RPN1, SMARCE1, CNOT3, NBN, SMARCD1, SUFU, GRM3, PRF1, MMUT, AXIN1, CDKN1B, FLNA, POLG, PTPRT, MGA, PLCG1, TRAF7, TG, IK, KAT6B, PDE4DIP, A1CF, EBP, IL7R, CD79B, STAT3, TF, ALB, THRAP3, CER1, TCEA1, BCOR, ARID1A, PABPC1, MTOR, NUP214, PPP2R1A, RSF1, NOTCH2, LCP1, EIF4A2, PTK6, FIBP, NFE2, BTK, HOXA1, RAP1GDS1, VHL, DDX5, FIP1L1, FUBP1, PSD, CD74, OTC, CHD7, ERCC5, WIF1, CALR, EP300, RPL22, DDX3X, AXIN2, HOXD1, CCND3, LSM14A, ARC, CRNKL1, SMARCA4, FCRL4, RNF213, NACA, ETNK1, CREB3L1, CDKN2A, AFDN, PTPRC, CNTNAP2, CHEK2, CHST11, NKX2-1, PRRX1, MALT1, SMAD3, H3-3A, FEN1, KNSTRN, PPM1D, NSD3, FGFR3, AMER1, KIT, FBXW7, ECT2L, SDHC, SFRP4, CNBD1, ZNF429, BMPR1A, LMNA, FGFR2, CACNA1D, DCTN1, TEC, ZFHX3, GATA1, MET, RECQL, KTN1, SMARCB1, BCL3, ZEB1, FAM131B, MN1, DRG1, BUB1B, RABEP1, LEF1, ERBB2, LARP4B, CSMD3, F3, LARP4, SMO, MNX1, HEY1, WDCP, TET1, CD7, NUTM1, BCL7A, TFEB, LIFR, BCL9L, STAT6, DCD, CARD11, AFF3, SH2B3, HMGN2, F12, PRDM2, CDH17, NUTM2B, CDH10, HOXA11, AFF1, TBL1XR1, RANBP2, RLF, MYD88, LSM1, NR4A3, SP1, CCR4, ANK1, CRTC1, ATIC, RUNX1T1, PTEN, SEPTIN5, PRCC, DDB2, FOXO3, YOD1, RCC2, CD2, APOB, TSC1, TBP, TRIM3, GPHN, PAFAH1B2, BCL2, EGFR, MYC, LMO2, LRP1B, CD79A, SMC1A, FHIT, CS, TCF7, PBX1, ABI1, FST, TFRC, PPFIBP1, JAK3, ID3, MYH9, FCGR2B, ATM, SEPTIN6, NSD1, RGS7, ZBTB1, TENT5C, GNA11, SGK1, KMT2D, ACVR1, AMT, AK1, XPA, EN1, WNK2, FGFR1, MB21D2, SDHA, SS18, AIP, TNN, TH, TAF1, GOLGA5, MAPK1, KIF5B, PRDM1, CHD2, MRTFA, SETBP1, SLC45A3, IST1, DCAF12, F2, TBXT, VTI1A, RAN, MYOD1, GLI1, DEK, MAX, ALDH2, MT3, RNF2, SP8, PTPRK, S100A7, BCL11B, SPECC1, PDGFB, IRS4, SP6, ETV5, MSH2, PALB2, FBXO11, RET, ZNRF3, C7, FLI1, RGPD3, HNRNPA2B1, FAM135B, KRAS, WWP2, CUL3, SDHB, CCNB1IP1, HOOK3, TAT, RBM10, NRG1, HMGA1, CRTC3, TNFRSF17, PRKCB, CR1, SRGAP3, MAP3K1, CREB1, MLF1, WRN, SMAD2, CSF1R, ARHGAP5, NCOA4, HOXA9, TFPT, MTCP1, FAS, MAP2K4, PPARG, FLCN, STRN, ZNF384, DDX1, DROSHA, KAT7, MEN1, CD28, FOXP1, CDK1, ETV1, AKAP9, MUTYH, CLIP1, KIAA1549, PCM1, NDRG1, IL6ST, ROS1, ARID2, C2, RBM15, CLTCL1, C5, ARHGAP26, TCF7L2, TNK1, SS18L1, NUP98, PIK3R1, P2RY8, ATP2B3, CDC73, CIITA, CA1, KCNJ5, ELL, MLLT10, AFF4, TSC2, F5, OLIG2, NFKBIE, ETV4, PAX5, ALK, CBLC, SHTN1, RSPO3, NUTM2A, NTRK1, MT2A, PTPRB, QKI, TCL1A, MYCL, MUC16, JAK1, PDGFRB, GPC3, HSP90AB1, PIM1, RECQL4, RPL10, RIN2, SEPTIN9, PAX3, MLLT1, PIERCE2, ECT2, MUC1, FAT3, CTCF, TRIP11, MAML2, RNF4, TNC, BCL6, TPR, LCK, AR, H3C2, DGCR8, LYL1, KNL1, UTY, KDM6A, GATA3, MDM2, FANCA, CDK6, ATF1, TET2, CREB3L2, HMGA2, SRSF3, SDC4, STK11, SYK, CCNE1, MLH1, FES, TRIM24, RB1, CHCHD7, COL3A1, BIRC3, CBLB, BRCA2, FKBP9, TBX3, SIRPA, HIP1, DDX6, EML4, TPM4, NFIB, NTRK3, ERBB4, PTPN11, LRP1, MLLT11, EIF1AX, BCLAF1, CREB3, RHO, PPP6C, RMI2, MED1, PC, B2M, SETD2, FANCC, SRC, NCKIPSD, APOBEC3B, NF1, NSD2, MTA1, CYP2C8, FANCD2, ID1, EWSR1, PAX7, MECOM, FOXR1, ELF4, LMO1, SPEN, ZCCHC8, HOXC11, KEAP1, ZNF2, CDK4, COA1, ZNF521, FNBP1, AKT3, PIK3CA, RAC1, MED12, CA2, PER1, RAF1, TRIM2, ASXL2, SND1, FOXO4, CDC6, FLT4, FLT3, BRCA1, COL2A1, PAX8, CHST1, NCOA2, CDC7, CUX1, PBRM1, HOXC13, IRF4, CEP89, CCND2, CSF3R, CCNB1, TERT, SBDS, FAM47C, HIF1A, BCORL1, ITGAV, RP1, CBFA2T3, BAP1, NAB2, KDM5C, PDE4D, CTNNB1, NT5C2, LRIG3, PICALM, ACSL3, IKBKB, MAF, NOTCH1, NF2, XPC, MYH1, MPL, ESR1, ARAF, TP53, DAXX, FAT4, OXR1, ABL2, HSP90AA1, NBEA, PTCH1, PLAG1, CXCR4, UBP1, HOXA13, SF1, TRRAP, FSTL3, EPHA3, BRD3, PIK3CB, CRLF2, ISX, MSH6, CYLD, CDK12, NUMA1, GATA2, ATP1A1, FOXO1, CD274, EZR, MYO5A, KL, TOP1, PRKACA, FH, H3-3B, C3, NRAS, MYH11, MITF, USP6, SDHD, EXT1, FAH, ERCC4, HLA-A, ACKR3, TGFBR2, ABL1, HOXD11, DNMT3A, CTNND2, PDCD1, DNAJB1, JAZF1, ARNT, KMT2A, TP63, FBLN2, TMEM127, IL7, CSF1, POLE, NTHL1, NCOR2, BCL2L12, FANCE, U2AF1, RNF43, ZNF19, RHOH, ERG, PDCD1LG2, LZTR1, ELF3, TSHR, CD209, CHIC2, HERPUD1, IKZF1, EPHA7, ROBO2, CDX2, LPP, APC, EIF3E, GMPS, NCOR1, SUZ12, MLLT6, LASP1, RAD21, SALL4, TCF12, CARS1, ERC1, BRIP1, GOPC, MAL, BCL9, TNFRSF14, SFPQ, IL21R, KDM5A, KLF4, FBL, KMT2C, DUX4, PMS2, RARA, YWHAE, LAT, BRAF, SSX2, PTPN1, NPM1, TNFAIP3, RHOA, ZBTB16, MSN, ATRX, VAV1, TMPRSS2, ARID1B, COL1A1, NIN, RALGDS, DDX10, FOXA1, POLD1, GC, ZMYM3, EBF1, FAT1, DDIT3, ACSL6, NCOA1, SI, TK1, DDR2, HIC2, CYSLTR2, GK, KAT6A, EED, IDH2, RSPO2, TFE3, ZRSR2, ERCC3, BRD4, DCC, PRKAR1A, CASP8, STAG2, EPS15, RPL5, TNF, CSF3, SET, DICER1, LIF, RDM1, POT1, F7, STAG1, RAD51B, MLLT3, PRPF40B, POU2AF1, NT5C, PTPN6, XPO1, TPM3, ETV6, EGF, KLK2, PMS1, CAMTA1, MAP2, RUNX1, ARHGEF12, MAP2K1, FGFR4, MDM4, BLM, TBL1X, MYCN, CHD4, MAP2K2, ASPSCR1, FANCG, CD27, BMP5, ZNF3, POU5F1, CLP1, HNF1A, REL, AKT1, USP8, PCBP1, BCL11A, EXT2, TRIM27, THRA, PML, CTNNA2, HOXD13, CDH11, AK3, BCL10, MAFB, CTNND1, PTPN13, PF4, ERBB3, CDH1, NFATC2, POLQ, TCF3, EIF1, CBL, EZH2, COX6C, AK2
Column: 41525_2021_229_MOESM2_ESM.xlsx-Supplementary_Data_1q-Unnamed_3
Caption: Table **1**  Supplementary Data 1

Genes (780): MYCN, NUTM1, CLP1, SP8, PTPN1, SET, PREX2, IK, BRCA1, BRD4, NUMA1, POLG, NUTM2A, DGCR8, LZTR1, TBX3, ARID1A, IDH1, NIN, AR, KIT, KDSR, KIF5B, BCL2L12, POT1, KNL1, PPARG, MLF1, HLA-A, THRA, B2M, PIK3CB, SMARCB1, TRRAP, CD274, NBEA, ZNF19, PICALM, UTY, SFPQ, FBLN2, MYH11, MALT1, CNOT3, DRG1, EPHA3, TET2, NFATC2, CBFB, NDRG1, SP6, NUP98, CD74, CHD7, RCC2, MB, TPM4, BCOR, LAT, PC, CHST11, CSMD3, MITF, EBF1, EN1, CDK4, SRGAP3, FAM131B, PTCH1, RUNX1T1, TAT, ETV4, QKI, SMAD3, RECQL, HOXC11, TAL1, ASPSCR1, CHEK2, NCKIPSD, HOXA11, STAG1, HOXC13, ELL, TSC1, ARID2, USP8, FGFR4, PIK3R1, NTHL1, CRTC3, EIF3E, PWWP2A, FLCN, TFEB, CNTNAP2, TET1, APOB, MLLT3, TAF1, WNK2, FAM47C, CCND1, AFDN, GLI1, MTOR, FAS, AFF1, NKX2-1, FANCF, ALB, PCBP1, VHL, UBP1, ELF3, ATR, EGF, MAX, RET, FCRL4, RNF213, DDX1, MMUT, RDM1, ERC1, MAP2, BMPR1A, FGFR2, SND1, ISX, SMC1A, CSF1, TNN, COL1A1, RNF2, CBLC, CA1, ATIC, TRIM33, CS, FUBP1, F2, KTN1, PRCC, CDK12, TP53, BCL2, PMS1, IL6ST, TCF3, SLC34A2, ROBO2, MUTYH, PRPF4, POLE, TPM3, PML, CDC7, IL6, KMT2C, EZR, RAP1GDS1, CTNND1, PIM1, ETV6, IL7R, DDR2, WWTR1, UBR5, CYP2C8, CRNKL1, RAD21, WWP2, RHOH, ARHGEF12, SF1, SDC4, TK1, SGK1, AKT2, HOXA9, PRPF40B, GK, GNA11, RB1, PDCD1, MYH9, DDX3X, CDH1, TNFRSF14, SFRP4, SMARCE1, PSD, CER1, AFF3, BUB1B, SH2B3, PDCD1LG2, CD209, TFRC, POU5F1, WRN, FANCC, CCDC6, LRIG3, NSD1, PIK3CA, RABEP1, SMAD2, KDR, SYK, ATP1A1, PAX8, LRP1, JAK3, FLT3, PDGFRB, SMARCD1, CDH17, FUS, GRIN2A, CDC6, FOXO3, CARS1, CDH11, ITK, EXT2, NOTCH2, NTRK3, IL21, SMAD4, EP300, RANBP2, PTPN11, IST1, DICER1, REL, CREB3L2, EPAS1, ZNRF3, CHD4, DNAJB1, PER1, HNF1A, JAK1, PTPN13, CD7, PRDM16, NTRK1, TFG, EZH2, ALDH2, KAT6B, PTPRK, H3C2, ERCC5, BIRC3, AXIN2, PTPRT, PABPC1, DDX5, DDX10, CYSLTR2, FES, NPM1, RAD51, BCORL1, KLF4, CEP43, NCOR1, TRIM24, TH, AIP, TGFBR2, XPO1, PRF1, GNAS, CBLB, ZBTB16, AKT3, ERG, MN1, GATA1, CASP8, OXR1, AKT1, RPL22, IRF4, SDHAF2, SUFU, SKI, TAF15, ZBTB1, MECOM, CDKN1A, TBP, EML4, XPC, FCGR2B, LSM14A, PRRX1, RBM10, IRS4, CDC73, ACVR2A, PRKACA, KDM5A, SPECC1, COL3A1, SEPTIN6, STK11, LCK, DCAF12L2, RGS7, IKZF1, CR1, LARP4B, LCP1, NR4A3, MYB, MGA, HNRNPA2B1, GOLGA5, NOTCH1, RSPO2, HIP1, TNC, ZNF2, STAT5B, MDM2, PHF6, NFE2L2, ACKR3, WAS, GATA2, C2, CSF1R, PTEN, MAP2K1, ACSL6, RECQL4, P2RY8, ZNF521, GPHN, BCL11B, HOOK3, BCL9, SF3B1, CDH10, FAT1, EPHA7, AFF4, SS18L1, ARHGAP5, TBL1XR1, AXIN1, GAS7, POU2AF1, ELK4, KNSTRN, ZNF384, STAT6, PDC, ROS1, MAF, CLTC, DDX6, CD79B, CARD11, CCND3, FBXW7, EIF1, CA2, NACA, EPS15, PDGFRA, CCND2, ECT2, SI, MRTFA, PDE4D, TCP1, HLF, MAFB, HOXD11, MSI2, FANCA, YOD1, MPL, DROSHA, ABL1, PLAG1, SHTN1, NRAS, ZCCHC8, PALB2, SMO, PRDM2, RLF, NSD3, RALGDS, STRN, H3-3A, C6, TENT5C, JAK2, FOXO1, ITGAV, MAP2K2, FNBP1, TCF7L2, KMT2A, MB21D2, OMD, ARID1B, CD2, CCR7, DAXX, ANK1, ATF1, ATRX, TERT, TF, FOXA1, NCOR2, BCL9L, MAP3K1, KAT7, NF1, SEPTIN9, PTPRB, C7, PPM1D, BCL10, ZEB1, CNBP, BCL6, KDM6A, FBXO11, CBL, H3-3B, LYL1, CRTC1, CTNND2, NF2, TRIM27, ACVR1, TCEA1, TEC, PBX1, LMO2, ETV5, FBL, CEBPA, FST, NCOA4, OTC, MLLT6, FIBP, ERBB3, AK2, BCLAF1, HOXA1, LPP, PTPRC, CP, ZMYM3, TFE3, ZRSR2, CDKN1B, PPP2R1A, MSH2, MYH1, NUP214, LARP4, TMEM127, MET, MYOD1, ERCC3, EIF4A2, FOXO4, ARHGEF1, APOBEC3B, TLX3, CACNA1D, MDM4, WIF1, GATA3, FAM135B, BUB1, TLX1, ZNF3, PTK6, EBP, MUC16, NAB2, DDB2, VTI1A, EWSR1, BCL7A, NFE2, RPL5, ATP2B3, PBRM1, CCNB1, PSIP1, MYD88, SRC, ARAF, FAT4, HSP90AB1, CDKN2A, ALK, F12, XPA, CAMTA1, HOXD13, THRAP3, TOP1, RCE1, ASXL1, F7, CANT1, BLM, MLH1, ATM, TPR, CBFA2T3, ARC, STIL, NFKB2, BIRC6, CYLD, MAPK1, KRAS, MUC1, MAP3K13, STAT3, CHST1, DCC, POLQ, DCT, SDHA, KLK2, PARG, FLT4, BRIP1, S100A7, LHFPL6, NFKBIE, RAC1, STAG2, FANCG, RARA, SPOP, ARHGAP26, PDE4DIP, PAX5, GC, FAT3, HRAS, IL7, PAX7, MUC4, MED1, VAV1, ASXL2, RGPD3, BAP1, FIP1L1, HOXD1, SIRPA, EXT1, DCTN1, AKAP9, PCM1, SSX1, LASP1, DCD, AMT, PTPN6, HERPUD1, FANCE, ZNF479, MEN1, NUTM2B, ID3, BTK, TRIM2, WT1, CRLF2, CLTCL1, CD27, C3, MLLT10, TCF7, NCOA1, TMPRSS2, ZFHX3, SOX2, PAX3, TBL1X, JUN, ERCC4, SUZ12, KL, MNX1, CEP89, PDGFB, BARD1, CUL3, MYCL, NFIB, FGFR3, SETD2, GMPS, TCF12, PAFAH1B2, CCR4, SP1, ELN, RHOA, PRKAR1A, ABL2, CLIP1, RUNX1, RAF1, WDCP, PHOX2B, CDK6, CREBBP, ZNF331, KDM5C, SLC45A3, NT5C, HMGA2, GOPC, CUX1, RNF43, RPL10, PPFIBP1, RSPO3, CREB3L1, TNFAIP3, POLD1, SPEN, HMGN2, GNAQ, BCR, MTA1, NBN, CCNE1, BCL2L1, CSF3R, NCOA2, NT5C2, BCL3, NONO, CTNNB1, CTNNA2, CDK1, IDH2, PMS2, HSP90AA1, CA4, HR, KAT6A, IKBKB, CREB3, C5, CREB1, EGFR, HIF1A, MAML2, ELF4, MYC, FLNA, IL21R, FAH, ESR1, RPN1, EED, TSC2, RBM15, LIF, TSHR, CTCF, LMNA, MLLT1, TBXT, NRG1, CCNC, SH3GL1, MED12, SMARCA4, CALR, GPC3, BRD3, HIC2, NSD2, FKBP9, CDX2, PRKCB, TNF, ECT2L, SS18, AK1, TRAF7, ERBB2, KMT2D, SDHB, FANCD2, TRIM3, RD3, BCL11A, TP63, TRIP11, MYO5A, TNK1, FOXP1, ARNT, ETV1, AMER1, KLF6, KEAP1, BRAF, RSF1, F5, TG, CIC, CIITA, ABI1, ETNK1, HOXA13, FH, CD79A, APC, RHO, DNMT3A, PRDM1, DEK, LIFR, SRSF3, ACSL3, SALL4, USP6, BMP5, RAD51B, CNBD1, DCAF12, MSN, KCNJ5, CCNB1IP1, PLCG1, FGFR1, DNM2, RP1, LEF1, ERCC2, FEN1, FLI1, SETBP1, BRCA2, KIAA1549, RIN2, FOXL2, MSH6, ERBB4, GRM3, SEPTIN5, ZNF429, CNTRL, LRP1B, COL2A1, A1CF, MAP2K4, SRSF2, TAL2, CHD2, PPP6C
Column: 41525_2021_229_MOESM2_ESM.xlsx-Supplementary_Data_1q-Unnamed_6
Caption: Table **1**  Supplementary Data 1

Genes (786): CHCHD7, ERBB2, ZRSR2, HSP90AA1, FLI1, ATP1A1, FBL, GRIN2A, FAT4, TBP, FBLN2, ETV6, POU5F1, TCF7, DAXX, AK1, WT1, ERCC5, DGCR8, RCE1, EGFR, TCF12, MAP3K13, CNBD1, ARID1B, DDX3X, TAL1, NTRK1, EIF1AX, TLX3, LIFR, ERBB4, GOLGA5, UTY, BLM, GOPC, MLF1, CDK4, FBXW7, NTHL1, TFEB, NT5C2, PAX3, SRSF3, OXR1, F2, ZEB1, FAT3, CSMD3, PBX1, PCM1, NCOA2, BCL2L12, ITGAV, PPP6C, AKT2, TMEM127, PTPN13, IL7, CCDC6, ARID2, WRN, CCND1, GATA2, SKI, NBN, C3, RSPO3, GMPS, NCOR2, MLLT10, LCK, HOXD13, TET2, BRCA1, FOXO3, ZBTB1, SI, MAP2K1, DCTN1, NUP214, CDH17, GNAS, KLK2, PTPN11, FBXO11, SYK, CHD7, CCNC, BIRC3, ATRX, PRKCB, CANT1, C7, HEY1, CCR7, EXT1, COA1, PSIP1, COL1A1, PTK6, RB1, CCND3, IDH1, BCL7A, TEC, CCND2, CYSLTR2, PRRX1, ZNF479, FSTL3, NUTM2A, EPHA3, CA2, ATF1, MN1, AXIN2, RAD51, DNM2, CAMTA1, MAML2, REL, TAF15, F7, ERC1, UBR5, POLD1, MECOM, SEPTIN9, SHTN1, TSHR, ZCCHC8, THRAP3, BCL2, NFIB, COL3A1, FAM131B, HOXD1, CDC6, PREX2, ELF3, MPL, EML4, AK3, LRP1, RNF43, TMPRSS2, NUMA1, AKAP9, ID2, NF2, CREB3L1, TFE3, NCOA4, PDE4D, KDSR, FIBP, TET1, TCEA1, AR, CDH1, CDK6, DDIT3, FNBP1, BCL11A, AMER1, GNAQ, GATA1, LYL1, FAM135B, FKBP9, A1CF, ESR1, BUB1B, ZFHX3, PAX8, RPL5, RPL22, TRRAP, DDX1, HRAS, TRAF7, DDX6, STAT3, CD274, GATA3, TNC, APOBEC3B, CTCF, MAPK1, CSF3R, FOXO4, MUC4, LMO1, SFRP4, TBL1XR1, TENT5C, TBL1X, DDR2, NR4A3, CREBBP, CD79A, RET, BCL10, IL7R, EPS15, TPM4, RUNX1T1, POU2AF1, CD28, BRCA2, CHD2, PIM1, PARG, DDX10, XPC, POLQ, CA4, STAT6, ATP2B3, CD7, RMI2, RGS7, VAV1, HR, SSX2, IST1, TP53, ACKR3, MAP2K4, PC, ERCC2, WNK2, NSD3, KDM5A, MGA, IRF4, NFKBIE, ROS1, KAT6B, HLA-A, PDGFRB, SH3GL1, EBF1, AMT, CUX1, RECQL, TCF7L2, MYD88, MAX, CSF1R, ELK4, MB21D2, CDKN2C, PALB2, PAX5, MYB, MB, PIK3CA, TH, NSD1, SRGAP3, ATM, DDB2, PRDM1, TP63, LHFPL6, ETNK1, PABPC1, TFPT, BCLAF1, CCNB1, CNTNAP2, ARHGAP5, MTOR, BRD3, APOB, USP8, ACSL6, ASXL2, UBP1, PTPRT, DUX4, ZNF384, CBFA2T3, MSN, TBX3, BUB1, BCL11B, ARHGAP26, SS18L1, COL2A1, SPECC1, ISX, RNF213, WAS, PML, IL2, BRD4, DRG1, ALK, EED, CRNKL1, TRIM2, STAT5B, HOXA9, MMUT, MAP2K2, ELF4, STAG2, IL21R, NUTM1, ARID1A, AFDN, NCOA1, FCRL4, ELL, MED1, SET, SEPTIN5, ALDH2, TNK1, CTNNA2, SDC4, ERCC3, LPP, PRDM16, P2RY8, U2AF1, MT3, AK2, HLF, SS18, TNFRSF17, PDCD1LG2, CDKN2A, ERBB3, CREB1, PIERCE2, EBP, C5, BCR, CEP43, CLIP1, FES, HMGA1, BTK, PRCC, NUTM2B, CDH11, ABL2, SMARCD1, TNN, CASP8, IL6ST, LARP4B, PHF6, PDCD1, RAC1, KIAA1549, PIK3CB, BCORL1, CDX2, SP1, MNX1, MLH1, ZNF19, WIF1, CA1, MAP2, NT5C, SBDS, SPEN, CD79B, BMPR1A, CD209, BMP5, POT1, RAD21, SDHA, TRIM3, TOP1, CHEK2, KNL1, ZNF2, ATIC, RARA, GPC3, CD74, NSD2, TRIM33, ZNRF3, BCL9, B2M, SP8, RD3, FAS, ACSL3, CR1, YOD1, CDH10, SMAD2, HMGA2, KAT7, TF, JAK3, KMT2D, TRIM27, SMARCE1, EPAS1, TGFBR2, ATR, RSPO2, CRTC3, MT2A, KDM5C, RCC2, ANK1, SH2B3, FGFR4, TSC2, CBFB, CTNNB1, CEP89, ECT2L, FOXO1, MUTYH, TNFRSF14, MITF, MLLT3, PPFIBP1, TPM3, CD2, NIN, NRG1, HIF1A, MAL, CHST11, CARD11, ABI1, CYLD, ETV4, EP300, NCKIPSD, F3, RBM15, RALGDS, PSD, EWSR1, MUC1, SETD2, NOTCH2, SLC34A2, CP, RHOH, CREB3, TCL1A, KMT2A, CLP1, PTPN6, SUZ12, PWWP2A, PMS2, RP1, ARNT, ASXL1, KL, LSM14A, PTCH1, SPOP, NFATC2, BIRC6, MLLT11, LMNA, BCL9L, BCL3, ROBO2, MALT1, BCOR, KDR, SMARCB1, CTNND1, FOXR1, RECQL4, HNF1A, TCP1, FAT1, MLLT1, CACNA1D, MAP3K1, MEN1, THRA, JAK2, CNTRL, TNFAIP3, S100A7, BRAF, RAF1, ARHGEF12, DNAJB1, ABL1, TFRC, TK1, HNRNPA2B1, FUBP1, FOXP1, NFKB2, CRTC1, ITK, NAB2, CD27, TLX1, CTNND2, ACVR1, LEF1, MYH9, SIRPA, CIC, KMT2C, ASPSCR1, EIF3E, GRM3, DCAF12, PTEN, FUS, TCF3, CDK12, MUC16, FGFR2, NACA, NRAS, MSI2, FANCC, RLF, ARAF, MTA1, DNMT3A, PRPF40B, SMARCA4, NCOR1, KIT, CDC73, MYH1, KLF4, IKBKB, SFPQ, CRLF2, GLI1, PAFAH1B2, ETV1, STIL, DROSHA, EZR, HOXA1, CSF1, LAT, APC, RHOA, FLT3, PTPN1, FIP1L1, RUNX1, EZH2, ZMYM3, FAH, GAS7, BRIP1, TRIM24, PHOX2B, C6, JAZF1, DICER1, ECT2, DCC, IL6, KLF6, CALR, PDGFB, VHL, NUP98, BARD1, ZNF331, HSP90AB1, CSF3, ELN, CLTC, RDM1, EGF, YWHAE, CLTCL1, CXCR4, HMGN2, WWP2, RPN1, MDM4, PLCG1, LARP4, PDC, TAT, BCL6, AKT3, FANCA, CBLC, LCP1, MYH11, FLNA, FANCE, SETBP1, HIP1, AFF1, MSH6, CNOT3, AKT1, LMO2, EXT2, IK, STK11, WDCP, POLG, DEK, FANCG, SGK1, FOXA1, KRAS, RIN2, TNF, TFG, CARS1, FCGR2B, MSH2, NTRK3, PAX7, SSX1, RGPD3, PMS1, GC, TAF1, ERCC4, OTC, CHIC2, SMC1A, BAP1, RNF2, KIF5B, SF3B1, POLE, PLAG1, PRDM2, PDE4DIP, ZNF3, PRKACA, IDH2, MYOD1, PTPRC, SDHB, F12, STRN, FANCD2, RAP1GDS1, PBRM1, MYC, PER1, CHD4, CS, PRKAR1A, AFF4, RBM10, TG, CYP2C8, NBEA, CREB3L2, KEAP1, MYO5A, QKI, PPARG, RPL10, GNA11, SMAD3, KTN1, DCD, NOTCH1, CDKN1A, FLCN, F5, RNF4, TBXT, ERG, WWTR1, LRP1B, HOOK3, ARHGEF1, SRC, ZNF429, SND1, GK, RAN, PPM1D, H3-3A, DDX5, RHO, NDRG1, XPO1, CBL, MET, CCNB1IP1, RABEP1, SMO, EPHA7, ACVR2A, NPM1, SDHAF2, HOXA13, SLC45A3, ZNF521, SDHC, AIP, KNSTRN, AXIN1, FLT4, PTPRB, LRIG3, FST, TSC1, NFE2L2, PRPF4, CBLB, HERPUD1, SP9, PICALM, SALL4, TERT, KCNJ5, AFF3, XPA, JAK1, MED12, GPHN, MRTFA, TRIP11, EIF4A2, NONO, SDHD, NF1, EIF1, ZBTB16, SMAD4, FGFR1, PF4, LASP1, MDM2, BCL2L1, PIK3R1, CDC7, SEPTIN6, RAD51B, COX6C, PTPRK, DCT, LZTR1, MLLT6, VTI1A, IL21, LIF, TPR, FHIT, MTCP1, FGFR3, KDM6A, ALB, PDGFRA, IKZF1, CIITA, STAG1, RANBP2, RSF1, ETV5, SUFU, CCNE1, SF1, CUL3, LSM1, USP6, KAT6A, FH, CDK1, PPP2R1A
Column: 41525_2021_229_MOESM2_ESM.xlsx-Supplementary_Data_1q-Unnamed_9
Caption: Table **1**  Supplementary Data 1

Genes (649): PALB2, CRTC3, TRAF7, CUL3, ETV6, MLLT1, YWHAE, HSP90AA1, PRPF4, SS18L1, AKT1, TFRC, MAP3K1, CEP43, MED1, TFEB, ASXL2, DCC, MN1, DDX3X, ARID2, BTK, YOD1, WAS, MYO5A, RHOH, CYP2C8, JAZF1, STRN, CDH17, KRAS, TCF12, TAT, EWSR1, STAT3, GOPC, MLH1, LMO1, FOXL2, STAG1, PTPRC, MSH6, SKI, RNF213, GLI1, CSMD3, ZNF331, LIFR, POLQ, TRIM27, PRDM16, LRP1B, ATP1A1, ID2, TRIM24, SS18, SHTN1, ECT2L, GPHN, PDC, DDX10, ARC, SALL4, MLLT6, ERC1, KLK2, CBL, FBL, ARHGEF12, AFF1, BRAF, CBFA2T3, LARP4B, MEN1, RPL5, PIK3R1, BMP5, HERPUD1, GAS7, AFF3, ROS1, CER1, CRTC1, ABI1, MAPK1, ARHGAP26, PBX1, BRCA2, NF1, NBN, ZNF521, SFPQ, BCL11B, BCLAF1, TPM3, BCL9, ERCC2, UBR5, MAL, IST1, FAS, LSM1, KMT2A, CD28, CDKN1B, KDM5C, RPN1, RSPO2, CSF1, DDIT3, TNFRSF17, MAP2K1, WNK2, CBLB, CHIC2, CHST1, PABPC1, LCP1, VHL, SP8, ZNF429, HOXC11, DGCR8, TAL1, MALT1, USP8, DNM2, BCOR, CCDC6, PDGFRA, TSC1, RSF1, TGFBR2, WIF1, ID1, ERCC5, TSC2, FBXW7, SUFU, RCC2, SMAD2, ERCC4, SDHC, RAP1GDS1, F3, SDC4, ERBB2, EBP, IKZF1, GNAQ, FAT1, COL3A1, SMO, CDKN2A, BCL3, CYLD, BUB1, RMI2, MAP2, SBDS, CNBP, S100A7, NSD1, PTPRB, GMPS, ID3, ELF4, H3-3A, MLLT11, HOXA11, MB, BTG1, XPA, NPM1, IL2, PDE4DIP, RAC1, PHOX2B, ESR1, FAH, TSHR, MLF1, RIN2, CREB1, ALDH2, SP1, TRIM2, NOTCH1, PIK3CA, BCL9L, MUC16, SDHA, PTCH1, PPP6C, LRP1, EP300, OLIG2, CD27, ANK1, ZFHX3, PSD, HIF1A, CXCR4, HIC2, AK2, CCR7, XPO1, SF1, FANCE, FUS, AK3, KAT6B, SMC1A, GATA3, EPAS1, ZNF3, MNX1, HOXA9, MYCN, SH3GL1, FGFR1, EPS15, CCNB1, NBEA, POU2AF1, ZNF19, IRF4, TOP1, FLT4, JUN, DDR2, CDC73, ELN, THRAP3, AXIN1, ELF3, DCT, ARNT, HMGN2, CBFB, NCOR2, TRIM33, TMPRSS2, EIF1, FGFR2, LASP1, AMER1, DDX1, SPOP, STAT5B, ZNRF3, DNMT3A, ITGAV, FCRL4, PDCD1, NCOA2, CDX2, EZR, PCM1, SSX1, PRDM1, EIF1AX, BIRC3, EBF1, ATRX, PRRX1, RDM1, RBM10, LIF, CDH11, CTNND2, UBP1, FBLN2, BCL2, APC, A1CF, ALK, ETV5, CHST11, RD3, KMT2D, AR, TCEA1, SMARCA4, PDCD1LG2, MDM2, CCNC, NFIB, CCND1, GC, PTPRK, MB21D2, KDSR, HOXD13, SMARCE1, CALR, SEPTIN9, LEF1, NTRK3, PPARG, CEP89, CAMTA1, MMUT, SMAD3, TCF7L2, ABL1, GNAS, NT5C, EXT2, FANCA, PCBP1, CDK6, RET, DCTN1, PLAG1, HLA-A, MAF, DDB2, NOTCH2, DRG1, ABL2, COL2A1, KMT2C, RECQL4, ACKR3, TNC, DNAJB1, HIP1, BARD1, AXIN2, CTNNA2, H4C9, KLF4, RSPO3, FOXO4, SRC, NONO, NUTM2A, ACVR2A, PREX2, MGA, TBP, ARHGAP5, PPFIBP1, DICER1, CREBBP, MECOM, ERBB3, TPR, TFE3, TBL1XR1, PPP2R1A, RALGDS, PHF6, CARS1, RNF4, FANCG, CNOT3, MYOD1, EN1, HOXD1, HNRNPA2B1, KNL1, ERBB4, FOXO3, NFKBIE, COA4, PTPRT, CUX1, JAK3, MYH9, LSM14A, TPM4, KIT, ACVR1, SGK1, FUBP1, COA1, CACNA1D, EXT1, ASPSCR1, CLTC, CANT1, CSF3, CHD2, TCF7, FOXA1, HOXA13, ZNF2, IL7R, HOXA1, FEN1, LHFPL6, RECQL, NR4A3, TNN, FLNA, SMAD4, RGS7, IL7, RGPD3, SLC45A3, TCF3, FLCN, SUZ12, AKAP9, ETNK1, MT2A, BRD3, KDR, IL6ST, STAT6, AKT3, AMT, GNA11, REL, LMO2, LMNA, RAD21, LARP4, IDH2, SET, CD7, MT3, SND1, GRIN2A, CREB3, TP53, TBL1X, PRF1, ZCCHC8, P2RY8, APOBEC3B, AFF4, WDCP, PAX5, TRRAP, FAT3, PRDM2, SYK, BCL10, CARD11, WWTR1, ATP2B3, TBXT, RUNX1T1, BCL7A, PDGFB, QKI, SFRP4, ARID1B, HOXC13, FST, KTN1, CCR4, EGFR, OMD, CCNE1, MSN, CCND3, BCR, ASXL1, KDM6A, SLC34A2, NFATC2, SRGAP3, NUP214, PDE4D, FHIT, CDKN1A, HMGA2, FAM135B, FGFR3, RUNX1, GPC3, WWP2, AKT2, CD209, CTNND1, CHD7, USP6, DEK, NCOA1, GRM3, MAP3K13, CNTRL, BRIP1, EZH2, BCL2L1, ETV1, SPEN, BCL11A, CTNNB1, EML4, HEY1, DCAF12L2, BMPR1A, SDHD, BCL2L12, C3, FAM131B, SDHAF2, WT1, SF3B1, CYSLTR2, HNF1A, EPHA3, CHD4, SI, NKX2-1, TF, KIAA1549, NF2, SIRPA, KNSTRN, PMS2, PRKCB, DCAF12, KDM5A, CR1, FOXP1, FNBP1, SOX2, PAX3, RANBP2, CA4, PSIP1, BUB1B, ELL, MAFB, SMARCB1, TERT, FKBP9, LPP, TMEM127, F12, F5, MAP2K4, TNFAIP3, FANCC, FANCD2, MUC4, CLIP1, COL1A1, TK1, PLCG1, HSP90AB1, PIM1, RNF43, ISX, HOXD11, TEC, DAXX, IK, RAD51, NFE2, HLF, MRTFA, ARID1A, PDGFRB, EED, VTI1A, BCORL1, SDHB, EIF4A2, TCP1, LZTR1, TENT5C, MITF, FANCF, MYCL, FLI1, STAG2, TBX3, DROSHA, RNF2, FGFR4, THRA, PTEN, MYB, F2, HOOK3, ZNF384, CCNB1IP1, PRKAR1A, SOCS1, ZBTB16, DCD, BRD4, CNTNAP2, CD274, TLX1, EPHA7, TNF, TP63, CIITA, KLF6, CCND2, AIP, CREB3L1, TET1, CD2, EIF3E, OTC, SMARCD1, RARA, SEPTIN6, CDH10, CSF1R, PER1, SRSF3, FCGR2B, HR, CREB3L2, IL21, ATF1, C7, PARG, CSF3R, MLLT3, ITK, MDM4, PTPN1, PICALM, RPL10, TRIM3, DDX5, BAP1, ACSL3, CTCF, RB1, MAX, IL21R, TFPT, PAX8, ROBO2, RHO, TLX3, XPC, TAF15, NUTM1, GK, RBM15, ERCC3, KEAP1, CDH1, PAX7, KAT6A, CD79B
Column: 41525_2021_229_MOESM2_ESM.xlsx-Supplementary_Data_1q-Unnamed_12
Caption: Table **1**  Supplementary Data 1

Paper: PMC8361094 (part 17 of 21)
